Paper: PMC4267692
Gene lists read by software from the paper's tables and supplementary files (Rummagene). Names were converted to human gene symbols, whatever the organism studied; row order is not kept.

Column: v1.xml-Table_I-Gene_Name
Genes (10): CCR1, CCR3, CCR4, CCR6, CCR7, CX3CR1, CXCR4, CXCR5, CXCR6, S1PR5
